Paper: PMC8751650
Gene lists read by software from the paper's tables and supplementary files (Rummagene). Names were converted to human gene symbols, whatever the organism studied; row order is not kept.

Column: oncotarget-13-28167-s002.xlsx-Supplementary_Table_1-Unnamed_4
Genes (85): PODXL, CDCP1, F11R, RBM27, TPBG, NECTIN2, MMP14, GLT8D1, TFRC, QSOX2, LAMP1, ITGB1, SPINT1, EGFR, ADGRG1, TMEM165, ITGB6, GPRC5A, MAN1B1, EPCAM, LSR, HLA-C, GOLM1, DSG2, ITGA6, GALNT6, PTGFRN, ITGAV, MST1R, HSP90AB1, GPR107, RPN1, COL17A1, IGF2R, LGALS3BP, CD59, LAMA3, CPD, CD276, ITGB5, LRPAP1, ITGB4, JTB, APP, LAMB3, SLC9A1, GALNT3, HSP90B1, RAB1A, ST14, ERP44, SPINT2, LRP1, BSG, GOLM2, SLC31A1, DDR1, ITGA2, LRRC8A, GLG1, MAN2A1, LAMC1, UNC5B, M6PR, PSAP, ASPH, SLC2A1, LAMP2, SLC29A1, TMED10, ERBB2, PLXNB2, SDC1, PRKDC, FAS, GLCE, IPO7, CD44, ERLIN2, SCRIB, IGSF8, ICAM1, PDIA3, CD46, PLXNA1

Column: oncotarget-13-28167-s002.xlsx-Supplementary_Table_4-Unnamed_11
Genes (84): PLXNB2, SLC31A1, ICAM1, PTGFRN, FAS, NECTIN2, GALNT6, LRRC8A, LAMC1, SCRIB, UNC5B, SPINT2, DSG2, PRKDC, CD59, M6PR, ITGAV, ERLIN2, PSAP, MAN2A1, PLXNA1, GLG1, LSR, SDC1, ERBB2, COL17A1, CDCP1, GOLM1, SLC2A1, GOLM2, EGFR, MMP14, ERP44, DDR1, ADGRG1, CPD, SPINT1, CD276, HSP90AB1, GPR107, LAMA3, MST1R, IGSF8, CD44, BSG, ST14, TMED10, TPBG, SLC9A1, LAMP2, RPN1, GLCE, CD46, IPO7, APP, ITGB4, ITGA6, ASPH, LAMB3, PDIA3, ITGA2, IGF2R, HSP90B1, ITGB1, GLT8D1, HLA-C, JTB, GALNT3, ITGB6, ITGB5, GPRC5A, LRP1, TMEM165, F11R, QSOX2, EPCAM, RBM27, TFRC, LAMP1, LRPAP1, SLC29A1, LGALS3BP, MAN1B1, PODXL
